Paper: PMC7497641
Gene lists read by software from the paper's tables and supplementary files (Rummagene). Names were converted to human gene symbols, whatever the organism studied; row order is not kept.

Column: cn0c00255.nxml--Target_Gene_name
Caption: 25% for inhibition or potentiation of activity on all tested targets as summarized in **Table 1**  Screening in vitro of MCA-13 effects on selected GPCRs, ion channels, kinases, nuclear hormone receptors, enzymes and neurotransmitter transportersADORA2AAntagonistADRA1AADRA2AADRB1ADRB2AVPR1ACCKARCHRM1CHRM2CHRM3CNR1CNR2DRD1DRD2SEDNRAHRH1HRH2HTR1AHTR1BHTR2AHTR2BOPRD1OPRK1OPRM1
Genes (23): CNR2 OPRK1 ADORA2A HRH2 HTR2A CHRM3 OPRM1 ADRA2A CNR1 ADRA1A CHRM1 EDNRA CCKAR HTR2B ADRB1 ADRB2 CHRM2 OPRD1 HRH1 HTR1B DRD1 HTR1A AVPR1A
